Paper: PMC3146903
Gene lists read by software from the paper's tables and supplementary files (Rummagene). Names were converted to human gene symbols, whatever the organism studied; row order is not kept.

Column: 1475-2875-10-187.nxml--SNP
Caption: PCR products indicated that the bands were of the expected sizes. Out of the 1**4**  SNPs and their corresponding amino acid point mutations in pfATPase6 gene, N = 68GGCAAAGAACAACATGTATTAAATTATACTTCTGGTGGA
Genes (7): CAT GAA GGCT ITGA2B SERPINA1 TAT TSHZ1
